Paper: PMC11316778
Source: Rummagene, which extracts columns of genes from supplementary tables. Genes are given as human symbols even where the study used another organism, and not in the table's order.

Column: 41598_2024_62339_MOESM6_ESM.pdf-0-RPS4Y1; 41598_2024_62339_MOESM6_ESM.pdf-0-ENSG00000129824; 41598_2024_62339_MOESM6_ESM.pdf-0-RPS4Y1_1
Genes (6): ZFY, DDX3Y, KDM5D, EIF1AY, USP9Y, UTY

Column: 41598_2024_62339_MOESM7_ESM.pdf-5-PPP1R18
Genes (74): SENP8, PRR15, RILPL2, SCAF11, SAC3D1, SACS, RPL22L1, PSMB11, RHOG, SHQ1, SH3BGRL2, RELB, PSMA3, RIMKLA, RHOQ, SH3BGRL, RBM47, SAPCD2, SCRIB, RHPN2, RAB40C, SLC25A10, PUF60, SERPINA9, RBM43, RWDD3, PSMA8, SHANK2, SHROOM4, RSU1, SEC31B, PSMC3, RHOU, RAP1GAP, PRKCZ, SCNN1A, RAB10, PSMB9, QKI, PSEN1, RB1, SAMD9, RAP2C, PSMB8, SIGLEC10, RFX5, RENBP, SAMD9L, PRKG2, PPP3CC, RALGPS1, RTN3, SFTA2, RFTN1, PTK2, PTPN22, RPP25, RPL3, RECQL, PXK, PWWP2B, RECK, RAB8B, RCBTB2, RTL3, PSMB5, RAB15, SLC12A7, PRMT5, QPCTL, RIPPLY3, RAB3GAP2, S100PBP, PTGES2

Column: 41598_2024_62339_MOESM7_ESM.pdf-7-VIM
Genes (37): ZCCHC24, WNK2, ZNRF3, NOAZFP, ZSWIM3, ZNF106, XIRP1, ZNF488, VSIG10, ZNF654, ZCCHC9, NTAQ1, WDR36, ZNF70, ZNF805, WIPF1, YPEL4, XPO1, YTHDC2, WDR41, WDR11, ZFC3H1, ZEB2, ZNF468, XRN1, ZNF490, ZFP42, WSB2, ZNF165, ZBTB33, DYNC2I2, ZCCHC7, ZNF219, XAF1, WDR91, ZMAT3, WIPI1
